Paper: PMC8760660
Source: Rummagene, which extracts columns of genes from supplementary tables. Genes are given as human symbols even where the study used another organism, and not in the table's order.

Column: 13148_2022_1227_MOESM5_ESM.xls-S1-Unnamed_3
Caption: at a false discovery rate (FDR)-adjusted p ≤ 0.1 in Puerto Ricans (Additional file **5**)  Additional file 5. Supplementary Tables S1-S13
Genes (106): ACSF3, ADAMTSL3, ADAP1, ADCY5, AGAP3, APBB2, ASB1, ASB13, B4GALNT1, BARX1, BDNF, BEST3, C14orf132, C1orf115, C1orf21, CARD11, CASP12, CCDC102A, CFTR, CLCN7, CNTNAP2, COL4A2, CPLANE1, CPZ, CRAMP1, CTDSP1, CTRB2, CXXC5, DDC, DES, DHRS3, DIPK1A, DRC11, EGR2, EIF3A, ENTPD4, ERGIC1, ERN2, F3, FGF9, GAP43, GOT1, GZMB, HDAC11, HDLBP, HES7, HIVEP3, HSPB7, IGF2BP2, ITIH3, KCNJ6, KCNN1, LDHAL6A, LDHAL6B, LGR6, MAB21L3, MAP3K6, MAST1, MEIS2, MELK, MGMT, MMP7, MRGPRE, MRPS10, MTHFSD, MUC2, NEURL3, OR52B4, PC, PCDHB2, PDZRN4, PET117, PLBD1, PPT2, PROC, PTPRE, RADIL, RASA3, RNH1, SAP30, SCNN1A, SLC25A21, SLC30A3, SLC43A1, SLFN11, SMARCD2, SOX1, ST8SIA5, STK32C, SYNDIG1L, SYT9, TBC1D16, TBC1D17, TMEM132B, TMPRSS2, TP73, TRIM60, UAP1L1, UNC13A, UNC5C, VWA3B, WDR64, WDR82, ZBTB22, ZC3H3, ZNF239

Column: 13148_2022_1227_MOESM5_ESM.xls-S5-Unnamed_2
Caption: at a false discovery rate (FDR)-adjusted p ≤ 0.1 in Puerto Ricans (Additional file **5**)  Additional file 5. Supplementary Tables S1-S13
Genes (5): KCNJ6, MAP3K6, MRGPRE, MUC2, TBC1D16

Column: 13148_2022_1227_MOESM5_ESM.xls-S12-Unnamed_2
Caption: at a false discovery rate (FDR)-adjusted p ≤ 0.1 in Puerto Ricans (Additional file **5**)  Additional file 5. Supplementary Tables S1-S13
Genes (180): ACOT11, ACTRT3, ACY1, ADAMTS14, ADGRG3, AGXT, AHRR, AIF1, ALDOC, AQP10, ARG2, ASB18, AVIL, BMAL2, BRD4, BSN, C1QL3, C20orf141, CAB39L, CAVIN1, CBFA2T3, CCDC106, CD1D, CD22, CD244, CD3E, CD82, CEP126, CFAP57, CIMAP1C, CIROZ, CKM, CNTNAP2, COL19A1, CORO7, CPD, CRAMP1, CRYBB1, CSF3R, CSNK1E, CTDSPL2, CTSZ, CXCR6, CYP27B1, CYP4F3, DIP2C, DLGAP2, DUSP1, DYRK4, ELOA, EMCN, EOGT, ERBB3, ERCC8, ETV6, ETV7, F12, FAM186B, FCGR3B, FCGRT, FERMT3, FGF21, FGFR3, FLOT1, FN3K, FOLR3, FXYD1, GABRR1, GAK, GAMT, GAPT, GBGT1, GFI1, GLRX2, GLYCTK, GP1BA, GPR4, GSTP1, HDGFL1, HK1, HOXB2, HPGDS, HSPB6, HTR5A, IER2, IER3, IGFBP5, IL1R2, IL21R, INF2, IRF5, ITGAM, ITK, KCNE3, KLC4, KRABD5, LGALS4, LHFPL2, LPAR2, LRP3, LTBR, LYZ, MARCO, MICAL1, MMP17, MMS19, MS4A3, MS4A6A, MYCBPAP, NAGA, NECAP1, NKG7, NPM3, PADI4, PARVG, PGLYRP2, PIP4K2A, PLEKHH2, POLK, POR, PPP1R15A, PPP1R26, PPT2, PREX1, PRKCB, PRRT2, PRSS23, PTGDS, PTK2, PTPRN2, RAD9B, RARA, RARG, RBMS1, RETN, RIPOR1, RNF14, RXFP4, S100A8, SEMA7A, SERPINA1, SLC49A3, SLC6A12, SNX10, SOCS3, SPI1, SPOCK2, ST6GALNAC4, STARD6, STK24, SYDE1, SYNPO2, TBCD, TBX5, THOC7, TIGIT, TLR9, TMC6, TMEFF2, TMT1A, TNFRSF1B, TNXB, TOM1L1, TPST1, TREM2, TRIOBP, TTC38, TTI2, TXK, UNC45A, UTS2B, VMP1, VSTM1, WHRN, WT1, WWOX, ZC3H12D, ZFHX3, ZMYND8, ZNF304

Column: 13148_2022_Article_1227.nxml--Gene
Caption: CpGs identified in Puerto Ricans, the probes cg16405908 (MRGPRE, p = 1.64 × 10−3), cg074**2**  Association results for the probes that showed consistent association in Mexican Americans and Puerto Ricans from GALA IIFDRMRGPREMUC2PRDM14TBC1D17TMEM90ADHRS3MAP3K6CXXC5TBC1D16CFTRKCNJ6RBM24/STMND1
Genes (11): CFTR, CXXC5, DHRS3, KCNJ6, MAP3K6, MRGPRE, MUC2, PRDM14, SYNDIG1L, TBC1D16, TBC1D17
